Source: Rummagene, which extracts columns of genes from supplementary tables. Genes are given as human symbols even where the study used another organism, and not in the table's order.

Genes (1059): AASS, ABCA1, ABCA5, ABL1, ABL2, ABLIM1, ABLIM2, ACACA, ACLY, ACTB, ACTG1, ACTN2, ACVR2A, ADAMTS17, ADAMTS9, ADAMTSL1, ADAMTSL3, ADARB2, ADCY1, ADCY2, ADCY8, ADD3, ADGRA3, ADGRB3, ADGRL2, ADGRL3, ADGRV1, ADNP, AFDN, AFF2, AGAP1, AGBL4, AGO1, AGTPBP1, AKT3, ALCAM, ANK3, ANKRD30BL, ANKS1B, ANOS1, ANTXR1, AP1S2, APBA2, APBB2, APOO, APP, APPL2, ARFGEF3, ARHGAP20, ARHGAP21, ARHGAP26, ARHGAP44, ARHGEF2, ARHGEF26, ARHGEF4, ARID1A, ARID2, ARK2C, ARL15, ARPP21, ARX, ASIC1, ASIC2, ASTN2, ATAD2B, ATG10, ATP1A2, ATP1B1, ATP1B3, ATP2B1, ATP2B2, ATP5F1E, ATP8A1, ATP8A2, ATRNL1, ATXN1, AUTS2, BACH2, BAZ1A, BAZ2B, BBX, BCAN, BCL2, BCL6, BICC1, BICD1, BICDL1, BMPER, BMPR1A, BMPR1B, BOC, BRINP1, BRINP2, BRINP3, BRSK2, BTBD8, C8orf34, CA12, CACHD1, CACNA1A, CACNA1B, CACNA1C, CACNA1D, CACNA1E, CACNA2D1, CACNA2D3, CACNB2, CACNG2, CACNG3, CACNG4, CACNG8, CADM1, CADM2, CADPS, CALD1, CALM1, CALM3, CALN1, CAMK2B, CAMK4, CAPS2, CBFA2T2, CCBE1, CCDC200, CCDC85A, CCDC88A, CCDC88C, CCDC93, CCND2, CCSER1, CDC14B, CDH10, CDH12, CDH13, CDH18, CDH20, CDHR1, CDIN1, CDK14, CDK5R1, CDK6, CDKAL1, CDKL5, CDON, CECR2, CELF2, CELF4, CELSR1, CEMIP2, CEP112, CHD2, CHD5, CHD7, CHL1, CHRDL1, CHRM2, CHRM3, CHST11, CHST9, CHSY3, CKB, CLIP1, CLMP, CLSTN2, CLU, CLVS1, CMC1, CNR1, CNTLN, CNTN1, CNTN4, CNTN5, CNTNAP2, CNTNAP4, CNTNAP5, COL11A1, COL4A5, COL4A6, CORO1C, CORO2B, CPE, CPEB2, CPEB3, CRADD, CRB1, CRHR2, CSGALNACT1, CSMD1, CSMD2, CSMD3, CSPG5, CSRNP3, CST3, CTBP2, CTNNA1, CTNNA2, CTNND2, CUL1, CUX1, CUX2, CXADR, CYRIA, CYYR1, DAAM1, DAB1, DACH1, DACH2, DAP, DAPK1, DAPK2, DCC, DCLK1, DCLK2, DGKB, DIAPH2, DIPK1A, DISP3, DLC1, DLG2, DLGAP2, DLX1, DMD, DNAJC6, DNER, DNM3, DNMT3A, DOCK10, DOCK3, DOCK9, DOK5, DOK6, DPF1, DPF3, DPP10, DPP6, DPYD, DPYSL2, DPYSL3, DPYSL5, DRAXIN, DSCAM, DTNA, DTNB, DUSP16, DYNC1I1, E2F3, EDIL3, EEF1A1, EEF1A2, EEF2, EEPD1, EFNA5, EFNB2, EFR3B, EHMT1, ELAVL2, ELAVL4, ELFN1, ELMO1, ELMOD1, EML1, EML6, EMX2, ENTREP2, EOMES, EPB41L1, EPB41L2, EPB41L4A, EPC2, EPHA3, EPHA4, EPHA6, EPHB1, EPHB2, EPS8, ERBB4, ERC2, ESRRG, ESYT2, ETV1, EVL, EYA1, EZH2, EZR, FAAH2, FABP7, FAM135B, FAM169A, FAR2, FARS2, FAT3, FBLN1, FBXL17, FBXL2, FGD3, FGD4, FGF12, FGF13, FGF14, FGFR2, FHDC1, FHOD3, FIGN, FLRT2, FMN2, FMNL2, FMNL3, FNDC3A, FOCAD, FOXN2, FOXN3, FOXO1, FOXP1, FOXP2, FOXP4, FRAS1, FRMD3, FRMD4B, FRMD5, FRMPD4, FRRS1L, FRY, FTH1, FUS, FYN, FZD3, GABBR2, GABRB1, GABRB2, GABRB3, GABRG3, GAD1, GAD2, GADD45G, GALNT10, GALNT13, GALNT17, GALNT18, GALNTL6, GAP43, GAPDH, GAREM1, GAS2, GAS7, GATAD2B, GFAP, GLCE, GLI2, GLI3, GLIS3, GLRA2, GNAL, GNAO1, GNG4, GOLGA8A, GOLIM4, GPC2, GPC5, GPC6, GPM6A, GPR137C, GPR156, GPR173, GPR39, GRAMD1B, GRIA1, GRIA3, GRIA4, GRID1, GRID2, GRIK1, GRIK2, GRIK3, GRIK4, GRIN1, GRIN2A, GRIN2B, GRIP1, GRIP2, GRK3, GRM1, GRM3, GRM5, GRM7, GSE1, GTF2I, GTF2IRD1, GUCY1A2, GULP1, HCN1, HDAC9, HECTD4, HECW1, HEG1, HES6, HFM1, HIVEP3, HNRNPH1, HOMER1, HPCAL1, HS3ST4, HS3ST5, HS6ST3, HSP90AA1, HSP90AB1, HSPA12A, HSPA1A, HSPH1, HUNK, HYCC1, ICA1L, ID2, ID4, IGDCC3, IGF2BP3, IGFBPL1, IGSF21, IL1RAPL2, ILKAP, INA, INPP4A, INPP4B, IQCJ-SCHIP1, IQGAP2, IQSEC1, IQSEC3, IRAK1BP1, ITGA6, ITGAV, ITGB8, ITPR1, ITPRID1, IVNS1ABP, JAKMIP1, JAM2, JAZF1, JPH4, KALRN, KANK1, KAT2B, KAZN, KCNAB1, KCNB1, KCNC2, KCND2, KCNH7, KCNIP1, KCNIP4, KCNJ3, KCNMA1, KCNN1, KCNN3, KCNQ2, KCNQ3, KCNQ5, KCTD12, KCTD15, KCTD16, KCTD8, KDM5B, KDM7A, KHDRBS2, KHDRBS3, KIAA0319, KIAA1217, KIAA1549L, KIAA1755, KIF26B, KIF2A, KIRREL1, KIRREL3, KITLG, KLF12, KLF13, KLF6, KLHL1, KLHL13, KLHL32, KMT2C, KSR2, LARGE1, LDB2, LDLRAD3, LDLRAD4, LEMD1, LGI1, LHFPL3, LHFPL6, LHX2, LHX6, LIMCH1, LIMD1, LIMS1, LINGO2, LMNB1, LMO3, LMO4, LMO7, LNPK, LPCAT1, LPP, LRFN2, LRFN5, LRIG1, LRP12, LRP1B, LRP8, LRRC1, LRRC4C, LRRC7, LRRTM3, LRRTM4, LSAMP, LTBP3, LUZP2, LYPD6, LYRM4, LZTS1, MACROD2, MAF, MAGI2, MAML3, MAN1A1, MAN1C1, MAN2A1, MAP1B, MAP2, MAP3K20, MAP3K5, MAP7, MAPT, MAST4, MB21D2, MBNL2, MCF2L2, MCTP1, MDGA2, MDK, MED12L, MEF2C, MEGF10, MEIS2, MEX3A, MGAT4C, MGLL, MICAL3, MID1, MLLT3, MMD2, MMP16, MMS22L, MN1, MOB3B, MOK, MPPED1, MPPED2, MSI2, MSRA, MT-ATP6, MT-CO2, MT-CO3, MT-CYB, MT-ND1, MT-ND2, MT-ND3, MT-ND4, MT-ND4L, MT-ND5, MTCL2, MTHFD1L, MTSS1, MTUS2, MYCBP2, MYO1D, MYO5B, MYRIP, MYT1, MYT1L, NAA38, NAALADL2, NALCN, NALF1, NAV2, NAV3, NBEA, NCALD, NCAM1, NCAM2, NCKAP5, NDRG1, NEBL, NECTIN3, NEDD4L, NELL1, NELL2, NFIA, NFIB, NFIC, NFIX, NHS, NIBAN2, NIN, NINL, NKAIN1, NKAIN2, NKAIN3, NLGN1, NLGN4Y, NMNAT2, NOL4L, NPAS1, NPAS2, NPAS3, NR2F1, NR3C2, NRCAM, NRG1, NRG2, NRG3, NRN1, NRXN2, NRXN3, NSD1, NSG2, NTM, NTNG1, NTRK2, NTRK3, NWD2, NXPH1, NXPH2, NYAP2, ODF2L, OGFRL1, OLFM2, OLFM3, OPCML, OSBPL10, OSBPL1A, OSBPL3, OXR1, PACRG, PAK1, PAK3, PALM, PARD3, PARP8, PAX6, PC, PCDH11X, PCDH11Y, PCDH15, PCDH9, PCGF5, PCLO, PCSK2, PCSK5, PCSK6, PDE1C, PDE4D, PDE4DIP, PDE8A, PDE9A, PDGFC, PDSS2, PDZD2, PDZRN3, PDZRN4, PEAK1, PEBP1, PENK, PEX5L, PGAP1, PHACTR1, PHACTR4, PHF21A, PHF21B, PHIP, PHLPP1, PHYHIPL, PID1, PIK3C2A, PIK3R1, PIP5K1B, PITPNC1, PKD2, PKNOX2, PKP4, PLCB1, PLCB4, PLCE1, PLCG2, PLCL1, PLCXD3, PLD1, PLD5, PLEKHA6, PLEKHA8, PLEKHG5, PLPPR1, PLPPR4, PLPPR5, PLS3, PLXDC2, PLXNA2, POU2F1, POU3F2, POU3F3, POU6F2, PPCDC, PPFIBP1, PPP1R17, PPP2R1B, PPP2R2B, PPP2R2C, PPP3CA, PRAG1, PRDM16, PREX1, PRICKLE2, PRKAR2B, PRKCA, PRKCB, PRKCE, PRKD1, PRKG1, PRMT8, PRR16, PRSS12, PSMG2, PTCHD4, PTK7, PTPN2, PTPRE, PTPRG, PTPRJ, PTPRM, PTPRN2, PTPRO, PTPRR, PTPRS, PTPRT, PUM1, QKI, QSER1, R3HDM1, RAB12, RAB28, RAB3C, RAB8B, RABGAP1L, RAD18, RAD51B, RAI2, RALGPS1, RALGPS2, RALYL, RANBP17, RAP1GAP2, RAPGEF5, RASAL2, RASGRF2, RASGRP1, RASSF8, RBFOX1, RBFOX3, RBMS2, RBPJ, RCAN2, REPS2, RFLNA, RFTN2, RFX4, RGMA, RGS17, RGS6, RGS7, RIMBP2, RIMS1, RIMS2, RIPOR2, RIT2, RNF130, RNF144A, RNF150, RNF157, ROBO2, RORA, RPH3A, RPL10, RPL13, RPL15, RPL29, RPL32, RPL4, RPLP1, RPLP2, RPS15, RPS24, RPS4X, RPS6KA2, RPS8, RTN1, RTN4RL1, RUNDC3B, RUNX1T1, RYR2, RYR3, SAMD12, SAMD5, SARAF, SASH1, SAT1, SATB2, SCD5, SCMH1, SCN1A, SCN2A, SCN3B, SCN9A, SCRN1, SDC2, SDK1, SDK2, SEL1L3, SEMA3C, SEMA5A, SEMA5B, SEMA6D, SETBP1, SETD7, SEZ6, SEZ6L, SEZ6L2, SFXN5, SGCD, SGCE, SGK1, SGSM1, SH3BP5, SH3D19, SH3GL2, SH3GL3, SH3KBP1, SH3PXD2A, SHANK1, SHANK2, SHF, SHISA6, SHISA9, SHROOM3, SHROOM4, SHTN1, SIAH3, SIK2, SIPA1L2, SKA2, SKI, SLAIN1, SLC16A7, SLC17A6, SLC17A7, SLC1A1, SLC22A23, SLC24A2, SLC24A3, SLC25A48, SLC2A13, SLC35F1, SLC35F3, SLC38A1, SLC39A11, SLC41A2, SLC44A1, SLC44A5, SLC4A4, SLC4A7, SLC6A1, SLC9A9, SLCO3A1, SLCO4C1, SLCO5A1, SLIT1, SLIT2, SLIT3, SLITRK5, SMIM8, SMOC1, SNCA, SNCAIP, SNRPN, SNTG1, SNTG2, SORBS2, SORCS1, SORCS3, SOX11, SOX2, SPAG9, SPATS2, SPATS2L, SPHKAP, SPIRE1, SPOCK1, SPOCK3, SPON1, SPTBN1, SPTBN4, SREBF2, SRGAP3, SSBP3, SSTR2, ST3GAL1, ST6GAL1, ST6GALNAC3, ST6GALNAC5, ST8SIA1, ST8SIA5, STARD13, STAT5B, STK17A, STK32B, STMN1, STMN2, STOX2, STX6, STXBP4, STXBP5, STXBP5L, SUB1, SVIL, SVOP, SYBU, SYN2, SYN3, SYNE1, SYNE2, SYT1, SYT16, SYT17, SYT2, SYT4, TAFA1, TAFA2, TANC1, TANC2, TANK, TBC1D1, TBC1D4, TCAIM, TCF12, TCF3, TCF7L1, TEAD1, TEAD2, TENM1, TENM2, TENM3, TENM4, TET1, TEX9, TFDP2, THRB, THSD7B, TIAM1, TIMP2, TJP1, TLE4, TLN2, TMEFF2, TMEM108, TMEM117, TMEM132D, TMEM150C, TMEM158, TMEM181, TMEM196, TMEM98, TMOD1, TMOD2, TMTC1, TMTC2, TNC, TNR, TNRC18, TNRC6C, TOX2, TRAPPC9, TRERF1, TRIM13, TRIM2, TRIM67, TRIM9, TRIO, TRPC5, TRPM3, TSPAN5, TTYH1, TTYH2, TUBA1A, TUBA1B, TUBB, TUBB2A, TUBB2B, TXNRD1, UBASH3B, UBC, UBE2E2, UBE2E3, UCHL1, UNC13C, UNC5C, UNC5D, UNC79, UPP2, USP13, USP3, USP46, UST, UTRN, UTY, VSTM2L, VTA1, WDFY3, WIPF3, WLS, WNT5B, WWTR1, XKR4, ZBTB16, ZBTB20, ZBTB38, ZBTB46, ZBTB7C, ZDHHC14, ZEB1, ZEB2, ZFHX4, ZFP36L1, ZFPM2, ZHX2, ZHX3, ZMIZ1, ZNF124, ZNF135, ZNF253, ZNF292, ZNF385B, ZNF385D, ZNF423, ZNF43, ZNF438, ZNF462, ZNF536, ZNF609, ZNF618, ZNF804A, ZNF804B, ZXDC
Column: 41467_2022_34975_MOESM4_ESM.xlsx-Supplementary_Data_7-Unnamed_12
Caption: resolve cell type diversity during human prenatal gliogenesis, we generated a snRNA-seq dataset from **1**  Supplementary Data 1-11

Genes (6): ALDH1L1, HOPX, OLIG1, PCDH15, SLC24A3, ZEB1
Column: 41467_2022_Article_34975.pdf-3-Unnamed_1

Paper: PMC9744747 (part 6 of 6)
